Paper: PMC10216530
Source: Rummagene, which extracts columns of genes from supplementary tables. Genes are given as human symbols even where the study used another organism, and not in the table's order.

Column: cancers-15-02695.pdf-4-Gene
Genes (21): AXL GAPDH KRAS ETS1 TAL2 NRAS MAPK1 ERCC1 MSH2 BCL2 CCNE2 FGF5 NKX2-5 MAPK9 CCNB1 ETV4 FGF17 ERBB2 RAD50 FOXM1 RB1

Column: cancers-15-02695.pdf-5-Gene
Genes (10): RAD51 MSH2 CCNE2 CCNB1 HRAS FOXM1 CHEK1 BAK1 TIGAR STMN1
